Paper: PMC3133609
Gene lists read by software from the paper's tables and supplementary files (Rummagene). Names were converted to human gene symbols, whatever the organism studied; row order is not kept.

Column: v1.xml-Table_1-Upregulated
Genes (13): CASP5, TP53, TNFRSF9, LTA, CARD6, BCL2A1, BIRC3, TNFRSF10B, CD27, GADD45A, BCL2L2, HRK, FASLG

Column: v1.xml-Table_1-Unnamed_4
Genes (12): PYCARD, TP53, TNFRSF10B, CD27, LTA, GADD45A, HRK, BCL2A1, APAF1, IGF1R, BIRC3, CD70
